Paper: PMC5742278
Source: Rummagene, which extracts columns of genes from supplementary tables. Genes are given as human symbols even where the study used another organism, and not in the table's order.

Column: Table1.docx-0-Target_Antigen
Caption: and IL-22 (eBioscience, San Diego, CA, USA). Antibody details are listed in Supplementary Table **S1**  Click here for additional data file
Genes (6): CCR6, CD4, IL17A, IL17F, IL22, PTPRC
